Paper: PMC9879767
Gene lists read by software from the paper's tables and supplementary files (Rummagene). Names were converted to human gene symbols, whatever the organism studied; row order is not kept.

Column: mmc1.xlsx-Table_S8-Mapped_pathways-Unnamed_3
Caption: Supplementary Tables_Dec2022.xlsx
Genes (65): ABO, ACADM, ADGRV1, AGA, ALDH1L1, APOE, ARG1, ASNS, ASPG, BCAT2, C16orf46, CLTCL1, CPS1, ELOC, F12, FGB, FOXP1, GCDH, GCKR, GLDC, GLIS3, GLS, GLS2, GNPTAB, HBS1L, HNF1A, JAZF1, JMJD1C, KLKB1, KNG1, LDHC, LIPC, LMO1, MLXIPL, NADK2, NOCT, PAH, PFKFB2, PHGDH, PPDPFL, PPM1K, PRMT7, PRODH, PROX1, RNASE7, SCGB1D4, SLC16A10, SLC16A3, SLC16A7, SLC17A3, SLC1A4, SLC22A3, SLC25A29, SLC2A4, SLC38A4, SLC39A2, SLC43A1, SLC7A2, SLC7A6, SPRYD4, TCTN3, TDO2, TRIB1, TST, VIL1

Column: mmc1.xlsx-Table_S8-Mapped_pathways-Unnamed_6
Caption: Supplementary Tables_Dec2022.xlsx
Genes (51): AARS1, ABCG2, ACAT2, ADSS1, AGA, AK5, ALDH18A1, APOA5, ARG1, ASNS, ASRGL1, B4GALT7, BCAT2, CREB5, CS, CTRL, CYP27B1, DLST, ELN, GCDH, GCSH, GLDC, GLS, GLS2, GPT, HRG, IDH1, IFNGR1, LDHA, MPST, NDUFB9, PAH, PDLIM3, PFKM, PGAM1, PHGDH, PPP1R3B, PRG3, PRODH, PSPH, SETD7, SLC11A1, SLC16A10, SLC16A3, SLC1A1, SLC1A4, SLC38A2, SLC7A2, SLC7A6, TAT, TDO2
